Gene lists read by software from the paper's tables and supplementary files (Rummagene). Names were converted to human gene symbols, whatever the organism studied; row order is not kept.

Genes (13): C2, C3, C4A, C5, C6, C7, C9, CD80, ENPP3, NDUFA2, NDUFA5, NDUFA6, PLEKHM1
Column: Data_Sheet_1.PDF-2-Item

Paper: PMC13655021
